Paper: PMC10909902
Gene lists read by software from the paper's tables and supplementary files (Rummagene). Names were converted to human gene symbols, whatever the organism studied; row order is not kept.

Column: mmc4.xlsx-NSC_CT_vs_KO_DEG-Table_S3A_DEG_between_CT_and_ApoE-_-_KO_D0_NSC
Genes (1125): HERPUD1, KCNK10, TTLL7, GDF10, MNMIP1, PXDN, SORCS2, PLXDC2, PGF, ULBP1, DENND3, ONECUT1, PHGDH, ACTR3C, ZIC1, COL4A6, RFX2, TCEAL3, ACOT11, ACYP2, EIF4E3, FGD5, AK1, LGALS8, SEZ6L2, PDE4B, PKIB, ADCY2, IMPDH1, VLDLR, ARSJ, PSAT1, HNRNPF, ZNF488, MGAT5B, ARHGAP9, ZBTB16, ADGRB1, PEAR1, FAAP24, LGALS1, SLCO3A1, EPB41L3, MPP1, ANKMY1, HMOX1, ADAMTS19, ABAT, OLFML2A, NIPSNAP3A, ZNF829, SH3BP5, ARSD, ELOVL2, GSTO2, CYP51A1, FZD5, YPEL4, FAM221A, IGFBP5, CHST6, GPC1, SUGCT, TOX, SLC13A3, KLF15, CHST11, IGSF3, SLC7A11, GDAP1L1, SYT11, STOML3, ULK4, ZNF558, TMEM158, INSYN2B, PMEL, HOXB3, HOMER2, IL4R, SRPX, NIBAN1, MARS1, PRR5L, COL5A2, GRIA4, ABCA5, PECAM1, LRRC17, LSR, FKBP4, CLEC11A, ANKRD44, NETO1, KIF26A, UNC13A, JOSD2, FBLN2, NFKBID, TRIM14, TSPOAP1, SP100, SPHK1, S100A16, BLVRA, CYP27B1, CCDC171, ZNG1E, CAPG, IQGAP1, HOXB4, FDXR, DSP, PEX12, NOS1AP, LLGL2, P3H2, CDH20, ZFP69B, SAMHD1, ETS1, AKAP12, MYO1D, PLEKHG4B, GADD45A, OSMR, ZBTB8B, ADAM8, ENC1, NACAD, VSTM2L, SHMT2, LOC728743, SCRG1, FRRS1L, VWA1, ATXN1, NTRK2, HACD1, PMEPA1, CKB, KCNJ5, TAGLN2, ABCD1, KCND1, SLC30A4, GLB1L2, PLAUR, TRNP1, CCDC74A, GAREM2, OTX1, UBL4A, CREB3L1, TEX30, NEDD9, PARVA, RPL22L1, OGDHL, PAG1, ZNF350, DYRK3, DLEU7, LASP1NB, TGFBI, NEFM, SOX21, KANK1, TMEM267, ANXA2, VAX2, DMD, CCL2, NOVA2, SLC13A5, CFAP46, DIO3, LMNA, CNN1, PACSIN3, KANK2, ABCA4, FURIN, SVIL, MEIS2, CTSB, NUDT10, PIPOX, CHMP1B, PNCK, NRSN2, PTPRN, NEBL, ADAMTS15, TSHZ2, ARMCX1, DLGAP1, CSPG5, SLC6A9, SEMA3D, LGI1, FGF19, PDLIM1, SLC25A20, CBS, PCDHB5, SHISA9, KLHDC8A, CYRIA, OPTN, NPR2, PCDH9, TM4SF18, SPX, TCEAL7, FRMD5, ASPHD2, UBTD1, CASZ1, LONRF3, RHOB, GPRIN1, LBHD1, GULP1, NQO1, HDAC9, AMER2, EHBP1L1, KCNG1, VGLL3, TRIB3, USP53, EIF5A2, DTX1, SERPINE1, PPARGC1A, TNFAIP2, GRAMD2B, RIMS3, SERPINB1, HHIP, ADRA2C, PPM1H, CAMSAP3, TSC22D3, MPP3, TNC, SLC38A2, COL13A1, ZNF528, VEGFB, CAD, GPI, MYCN, NHSL3, TUSC1, DIRAS1, FAIM, TRANK1, CNPY1, TOR4A, TMOD2, FAR2, FYCO1, AFAP1L1, COL6A3, CPT1A, LDLRAD4, SORT1, ARHGDIB, FGF18, EMILIN3, SLC16A3, EML6, TMEM200B, ZNF572, PCDH8, ZNF333, C5, SLC25A10, KDR, TUBE1, MCHR1, CARD10, SLC44A1, CNTN6, SLC3A2, INSIG1, CAV1, S100A11, CASTOR2, BLTP3A, NPIPB6, SEMA4D, HAS3, SULF1, CADM4, CADM2, EPHA7, SHB, JPH1, CACNG4, ID1, ATF4, SLC1A5, DDX25, ABCG2, SREBF1, PRICKLE2, UNC5D, NFE2L3, SNTB1, ATP2B4, SLC1A4, APPL1, PERP, GNG13, SOX8, DLGAP3, SIRPA, XPOT, NR4A3, SPTBN2, DEMA1, ASRGL1, RAPGEF4, FLRT2, RASSF4, DOK4, CGNL1, ATF5, MID2, AMIGO2, ZHX3, APCDD1, RALGAPA2, ZNF585A, STARD4, PAPSS2, RIPOR2, RHOBTB1, MARCHF4, CAV2, NT5E, COL6A1, TMEFF2, NFASC, DLK1, PCDHGB7, CHGB, APOLD1, TESMIN, COL25A1, PLEKHA7, AFF2, DPYSL3, COL6A2, IFRD1, OTULINL, SHISA2, PLAGL1, MCAM, PVR, LRRN2, COL4A1, NXPH2, AHNAK, IL32, TXNIP, PCDHGB1, CRH, POMGNT2, GCNT1, PTGIS, MLPH, FADS3, DKK2, ELF4, C3orf52, GRIA1, TNFRSF25, CDH10, BBC3, LYPD6, SEMA6B, ACAT2, FOXJ1, HCFC2, KNDC1, SLC25A21, CEBPD, MAMDC2, ADAMTS1, POU3F1, NHERF2, SRPX2, MAPK8IP2, CPAMD8, PLD1, ITGA7, PWWP3B, OLIG1, PLCD3, FGFR3, CEP170B, SHISAL1, ELOVL4, HOXB9, OSBPL5, PLEKHH2, KLHL14, CAMKK1, ENG, PRR16, ZNF185, RBP1, SLC44A5, ILDR2, NGFR, TEDC1, ARL4C, RASL10A, LMF1, PCDHGB6, FAM78A, IRS4, EFEMP1, GDPD5, FANK1, NCS1, EBF1, GAS6, XKR8, PCOLCE, CCDC188, PTCHD4, MICALL2, DPP4, EHBP1, HOXB8, PNMA8B, C9orf72, SPC24, HIP1R, THY1, LPAR6, MST1, ZNF667, FAM171A1, SLC4A3, WNT2B, ITGA3, XBP1, ENPP1, MNS1, NKX6-1, S1PR3, PRDM1, ATP9A, NTM, CA12, LYPD1, DPF1, ZNF596, AFAP1L2, CAT, CYP26A1, NAV1, EIF4EBP1, SLIT1, MXRA5, ZDHHC12, EFEMP2, LTBP2, CLDN15, CAMK2N1, GRAMD1B, TTC9, C3orf18, CSRNP1, LRIG3, COL14A1, SAMD5, MAP3K8, OCIAD2, FRY, GNB1L, SHISA4, IKBKE, GLI1, NOL3, OLFM3, DDR2, PDLIM4, RRBP1, DDIT3, DMXL2, STX3, STX2, MAPK11, MORC4, UACA, INKA2, PCYT1B, DCC, PTPRU, BST2, FZD9, VGF, RAB39B, HEG1, RRAS, SCN3B, LRP5, SPON1, IGFBP7, BOC, RGS16, PCF11, ZNF559, WARS1, DDIT4, BICC1, TENM2, GNAZ, LRP4, CYBA, PCDHGC4, ST3GAL5, CEBPG, ROBO4, CYP1B1, CAMK2N2, SERPINI1, CGN, CARS1, BMP3, DNMBP, ITGA1, KLHL36, SLC8A1, GPR153, RAB3B, MEGF10, FAM81A, EXOC3L2, PPP1R13B, HSPA12B, NANOS1, TGFB1I1, SHC2, HMGCR, LMO2, LOC112268458, EMP2, ANKEF1, BEND6, SHANK1, CABLES1, TSPAN15, MYD88, SEMA5A, RBMS2, METRNL, PCDHB11, CACNG8, CALHM5, ANGPT1, TMEM132C, ADCYAP1R1, USP51, RGS8, VPS39, CEBPB, NPIPB2, EMX2, KDM4A, COQ8A, MTHFD2, MICAL2, MYLIP, CFLAR, SIGIRR, ZNF135, GLDC, ATG9B, DKK3, CDYL2, RAPGEF3, PARP3, TRIM4, ZNF460, STC2, EPHB2, LOX, TMEM106C, TBC1D10C, GLIPR1, TGFB1, RAG1, EMP1, IGFBP4, NPTX2, BTF3, EMC4, TNFRSF10B, SAT1, LRRC32, CDKL5, ALPK2, CCDC152, CYYR1, ATP1A2, COL1A1, TMC8, RHPN1, DPP7, ELL2, CRMP1, RUMY2, ARRDC4, PAX8, KCNC1, YPEL3, RCAN1, RUMY4, ZBTB42, TTN, SLC39A14, MGST1, SHROOM4, SLC45A3, GNG4, RGS10, ZNF441, ST3GAL1, ARHGAP45, TGFB2, OSBPL3, ABTB3, SLC35F2, CD24, SEZ6, MAP3K9, CRABP1, POU2F2, OLIG2, PKDCC, MT1X, PFKP, ITPR1, ITPRIPL1, HOXB2, TSPAN11, CTNNA2, GREB1L, GALK1, LRRC3, RGS9, MT2A, MAP1LC3A, ITGA8, LHX6, SNCAIP, TBL1Y, MYO15B, RIMS4, ID2, PRKCE, CBX4, IRAK1, KANTR, ACSF2, APOE, STX1B, STK32B, MATN2, IL2RB, LNP1, ATCAY, NUDT16, F2RL1, ARHGEF1, ATP8B1, SEMA6A, ADM2, CCDC169, C2orf72, NLGN1, ELAPOR2, DIRAS2, SH3RF3, INHBE, MYO5B, PALD1, HOXA2, SLC19A1, ALDH1L2, NR2F6, NRIP3, MYORG, SOX6, PRKAR2A, SP8, PDE1C, EMC10, TENM4, KRT8, DEPDC7, PAQR8, KCNMA1, LRATD1, CUX2, LAGE3, TEX15, SLC16A13, NFIB, NRGN, ANXA11, SHTN1, UCHL1, RAP1GAP2, CNIH3, ZNF677, PALM, WNK2, GASK1B, PCDHGB4, DMC1, SLC7A5, SYNGR2, RNF152, MFAP4, CTH, ADCY7, ZNF426, KIAA0513, FOXC1, CERCAM, TIE1, DYNLT3, EDN1, AK5, CTSH, ZNF582, ACKR3, CDH5, NIBAN2, GRPEL2, OBSCN, MYBL2, CDKN2B, SEMA3F, C12orf75, COL3A1, HK2, ELK3, CACNA1H, SLC7A8, LCMT2, PLPPR2, HMGN5, TNFAIP3, DNHD1, ATP8B4, PIANP, GPX3, SSC5D, COL18A1, SCG2, ADGRB2, ALPL, PRSS23, CEBPZOS, ANO4, KAZALD1, HTRA3, ITGA4, RSU1, JAK3, MUC19, SLC16A5, CAND2, RYR3, TAGLN3, ZNF503, ZFPM2, SPP1, PIM1, CORO2B, PAPPA, SPINT2, TLE3, NRK, CELF5, AKNA, PYCR1, NSD1, CDCA7L, S100A10, RNF182, IQSEC2, MYL9, PLXND1, ADGRG1, TMTC2, LSMEM1, SNCG, ADAM12, APOBEC3B, LAMA5, ARHGEF4, FNDC5, TFPI2, PROX1, TMEM150C, PGPEP1, EMILIN2, RAB11FIP5, CPPED1, TNFRSF19, WNT5A, ALKBH2, PDGFC, COL17A1, ZNF880, JPH4, DPPA4, PCDHGA9, ITGA11, RAP1GAP, FAS, PLEKHG4, HLA-A, PLCB2, OLFM2, NEURL1B, SSUH2, VAV3, RUNX1, GDF15, B4GALNT1, RADIL, GSN, MMP14, TNS2, TSHZ1, CACNA1D, JADE2, NCOA7, PDGFB, LIMS1, NEFL, EPHB1, FKBP1B, AFF1, CDH3, NLRX1, SLC7A3, ENOSF1, NDRG1, CMBL, PLEKHG5, AGPAT2, EVA1B, PRR5, BMERB1, MAPK4, IGSF9, TMEM97, CAVIN1, C2CD4C, ACSL1, EDA2R, OSBPL10, PDP1, SPTBN5, PIP5K1B, KRT18, LYST, LIN28A, CTHRC1, SPINK5, LINGO2, ADD2, MAP7, TNFRSF1B, FGF13, PLA2G6, SLC4A8, MAP4K2, NENF, OXTR, LAPTM5, TMEM121, NR4A1, NKX3-2, HOXB6, DACT1, SARS1, BGN, PDCD4, MICAL1, GABRE, BFSP1, ADGRG6, GPM6A, ZNF79, ARMC12, ARSI, ARHGEF3, CLMN, NELL1, MGAT4A, ADORA1, PCDHA10, SCAMP5, DUSP4, GKAP1, APOC1, CDH13, PARM1, MXRA8, IRX5, CD248, TKFC, RGCC, ST6GALNAC5, FBXO41, SPEG, TMTC1, GARS1, FUCA1, SDC4, TNFRSF10D, KCNF1, SLC35E4, POSTN, C3orf70, RIBC2, PCDH1, TRIM36, B4GALNT3, GPRC5C, HMGA2, ARHGEF37, ACTMAP, PTGR1, PSTPIP2, ARHGEF25, CELF2, GPT2, ELAVL3, DUSP5, CNNM2, COL5A3, FBXL16, MYRF, BMP1, LEPR, DOCK6, RHBDF2, FLNC, TRAPPC6A, SPACA6, ASNS, NDRG4, PCDHB15, ARHGEF6, TP53I11, GPA33, PPP1R14C, ADAMTS9, NGRN, SLC43A3, ABCA3, GALNT18, JPH3, PEX5L, CLDN11, C14orf132, RUMY3, SEPTIN4, AKAP5, CRIP2, CHST14, LPCAT2, ARHGAP18, COL5A1, NACC2, POTEF, CEP15, COL4A2, MLLT3, EYA1, WNK4, KCNA6, EFHD1, CITED4, NDRG2, GAS2L1, JPH2, PJVK, KCNT2, ABCB9, FAM131A, HTRA1, BMAL2, COL8A1, TNN, VEGFA, HSPB1, TRIL, SLC38A1, PSPH, GRIN2D, SLC26A9, ZNF229, ETS2, AGO1, APH1B, HIVEP3, HSPA9, PPP1R16B, ZNF568, CNIH2, APELA, CCDC7, ROBO2, EGFL7, LAMC3, CACNA2D2, IMMP2L, MAFK, DAB1, LGALSL, ZNF850, NPTXR, GOT1, SEL1L3, COL26A1, CCDC177, FHL1, MAP10, JDP2, EMID1, CHRDL1, FCHO1, IL11, AP3B2, ARHGAP23, ADGRL4, LONRF2, TIMP2, FAM241A, CLMP, MBNL3, SCART1, NCR3LG1, ABCB4, LAMA4, LOXL1, SLC8B1, RNF144B, ANKLE1, VRK2, PLAU, BACE2, ME3, MAGEH1, LMCD1, SLC68A1, PDE9A, TRIM66, ATP1A3, FXYD5, KCNMB3, SCARA3, SESN1, E2F8, UVRAG, ZFAND2A, ZNF703, EN1, PTPRZ1, ACSS2, CHST2, ITPRID2, PRTG, SLITRK4, LNPEP, MYO3A, MMRN2, LIF, FBN3, RBM20, RTN4R, C1orf226, LRRC4B, DUSP7, RDH10, FAM43A, SAMD14, FREM1, TSPO, TNFRSF11B, IL1RAP, EMP3, CD109, SLC7A1, SLC43A2, SPIDR, ITM2C, HRC, IRF2BPL, FAM110D, CHAC1, ZNF439, NYNRIN, TMSB15A, SH2D3C, SFXN3, FZD4, CSRP1, HNMT

Column: mmc4.xlsx-D14_CT_vs_KO_DEG-Table_S3B_DEG_between_CT_and_ApoE-_-_KO_D14_neurons
Genes (2403): MEST, ABTB2, PCBD1, TPST1, FURIN, H2AX, NTNG2, ZNF285, REEP4, POLA2, DPP10, CDK1, LHX2, KCNMB3, SRMS, BTF3, FBN1, RHPN1, NEFM, HYCC2, SNAPC2, TRIP13, TEKT2, PRKD1, EDN1, DCAF12L2, CHSY3, SPON1, GRAMD2B, TANC2, TEAD1, SKAP2, LRFN2, SLC46A3, NUP37, RFTN2, PRTG, LAMA4, CPAMD8, CCDC92B, CLSPN, EPS8L1, MESP1, ETV6, CD47, ARPC1B, CA13, ERICH3, MIS18BP1, GRIN2A, NCAPG, NUAK2, DAP, SPRY4, CD63, KCNJ5, KCNK9, PLK4, MRGPRF, PDLIM4, LASP1NB, COL9A3, SKOR2, MT2A, KCNJ3, APAF1, ARHGAP29, IL1RAP, KLF15, CRB1, KCNH5, PLP1, PSRC1, DEPP1, FZD8, CHODL, ACSS3, CCNB2, POTEF, COL1A1, MBOAT1, COL4A5, ZNF215, CDHR1, PCDHB8, SCRT2, DYNC1I1, COL5A1, FKBP14, CYBA, CEP350, CD9, MAPK4, MCM6, PBXIP1, P3H4, RNF26, HHIPL1, SLC13A3, HOXB2, ADRA2A, MGME1, HINT2, ALDOC, NCAPH, ZNF667, RIPOR3, ATP2B3, ITGA11, SPATA13, MID1IP1, TINAGL1, IKZF2, TUSC1, GNAI2, PTPRZ1, KLHL34, CKS1B, ZWINT, CIT, LGMN, LAPTM4B, ATP10A, MYL9, COL27A1, TCF7L1, GLB1, ANGPTL2, SYBU, GRIA3, GINS3, ANKRD50, CTNNA1, PRCP, TRAM2, PTGER3, DLGAP3, PEA15, ARHGEF17, SLC38A3, TRIM56, PCDH15, EPB41L3, RARG, KRT18, GRIN3A, DYNLT3, SEMA3B, NPHP3, DISP3, ALG10B, CCDC61, KCNH3, STAR, RRBP1, MAN1C1, MGAT4C, MAOA, UNC5CL, NNMT, ANKRD29, VEPH1, RASD1, AMER2, GXYLT2, ME1, PAQR9, CDIN1, CLMN, CDH4, GRIA2, RIMBP2, CPA4, ARHGAP42, PPIC, WIPI1, GALNT7, RYR2, ZMIZ1, ARHGEF6, HOXB8, LTBP1, KIAA1217, SEC24D, LRRTM4, DGKI, IFI6, SYNPO, CRABP1, COLEC12, CAST, PCDHB3, GRM7, STK32B, KCNJ10, FST, TGFB1I1, GCH1, KLHL14, GLUD1, SOCS3, CENPF, SEMA3C, CRY1, ESYT1, SPSB1, SLCO1A2, ST3GAL1, TROAP, MME, DUSP5, OTX1, RAD18, PLCXD2, ARRDC4, CPNE8, SLC30A1, H1-0, ZIC2, MMP14, SH2D3C, SHC3, DOC2B, CSPG4, PDZRN3, PSD3, TOX2, PTPN14, FAM181B, STX3, PDLIM3, PCDHGC3, ABHD11, BCAP31, RNF150, AOPEP, DIAPH3, KREMEN1, TNC, CDH13, PAX5, MCM4, CYSTM1, RHOG, PCYT2, CNKSR2, GABRG3, SYDE1, ADAM33, HDAC9, CRHBP, STK33, NNAT, RORA, RAI14, PHYHIP, ANO6, SPARCL1, VIM, LHX1, DSN1, MYD88, SCPEP1, PLA2R1, SERTAD1, BCL11B, PDZD7, HAS3, TMTC2, CLMP, RPS6KA6, RAB11FIP5, ILDR2, GALNT10, PRPH, FZD3, GLYCTK, S100A11, ASCL1, COPZ2, KANK1, FAR2, WDR86, CILP2, SPARC, PLXND1, KIF5C, TIPE1, SEMA3E, TTF2, MYLK, CCDC86, SHISA6, UBTD1, GPM6A, RRAS, STPG1, NRGN, SH3D19, SHISA9, GPX8, SPHKAP, PLAT, MTTP, CDK6, DACT1, CADPS, NTSR1, CENPM, DDR2, LUZP2, CCNB1, PGAP1, TVP23A, GPR61, SDC2, ARMH4, SLC5A3, ATF7IP, CNGA3, COL5A3, RIF1, NKAIN4, TSPAN15, ARID5A, UCP2, AURKB, FBLN2, TSLIG3A, STK3, UVRAG, SLC71A2, TOP2A, CCNB1IP1, CADM1, NECAB2, FZD6, COL12A1, BMP7, PTPN13, CYGB, PAX7, JAKMIP1, KCTD4, IRAK1BP1, ERFL, FRZB, ADCYAP1, CCDC80, CHST6, GALNT17, LHX5, NOD1, EFHD1, CA2, ESPL1, NEDD1, LMCD1, MYC, SETD7, CNKSR3, NELL1, ATOSA, PCCB, SCN2A, NKX3-2, YAP1, FGF5, DCDC2, SPIDR, LSAMP, INSYN2A, BHLHE22, GAREM1, G6PD, MMADHC, EVC, GPR50, TEX22, ATP2B4, PATJ, PPP2R2C, CDCA5, ANTXR1, FGF14, IRS2, MAP7D3, INHBB, GLIS3, RBMS2, NET1, TPM1, GMDS, NLRC5, ENPP2, TACC3, SEMA5A, NBPF14, NUTM2D, MAML3, GCAT, PTGR1, TPD52, HDHD5, EMC10, DGKA, IER5, IGFBP7, ATAD2, PRR5L, AFF1, ORC6, MAP3K21, EPPK1, ADAMTS2, LOX, NGFR, BCL11A, TAGLN, PEAR1, FABP5, MRTFB, CCDC8, STAT4, RFC2, LOC400499, PCDHGB7, MFAP2, ZNF583, TIMP4, ANXA6, GABRA3, GFAP, RNF220, MOV10, ARHGAP31, NRSN1, TOX, EN1, YBX3, MFGE8, MFAP4, COL6A1, MYSM1, UAP1L1, ADAMTS5, RASD2, ATP6V0E1, PLEKHH1, CDHR3, MYOM1, HOXB9, UNC5C, MYO1C, SLITRK2, GINS2, PRSS23, MYADM, SLC6A11, PCDHB7, MPST, SNCA, ANKRD9, WWTR1, CBR1, DPY19L1, SLC26A1, EMP1, DACH1, PCDH19, AQP1, FSTL3, LGI3, SDK2, BCL6, CA10, GMNN, EPHA3, GASK1B, MLC1, PARP4, TSGA10, PDGFB, CABP7, PLEKHG1, BTN2A2, GAS1, SPOCK3, TRIP10, CCDC198, SMAD6, NOTCH2, TSHZ1, KCNH8, MYO5B, MORC4, TLCD4, PAICS, SPRY2, COL9A1, MGST1, GULP1, FERMT2, C2CD4C, FBXL7, COLGALT1, TST, ARMCX1, CRTAC1, NEXN, RSRC1, ANXA7, GRK3, KIF18B, PRR11, SERPINE1, STC2, ZDHHC23, PCSK1, ANKRD34A, ANP32A, SLC39A11, TUBB4B, COL14A1, PDLIM7, EGLN3, RAB11FIP1, BHLHE40, LGR4, PPP1R13L, NBPF20, RPS2, AJAP1, RSBN1, WNT9A, STOM, PARP3, MYO10, BBOX1, STEAP3, SRPX, APCDD1, PTCHD4, FBXO27, MYH9, TXNDC5, BARD1, HEPH, EMILIN1, ZNF630, SH3BGRL, WNT11, PHACTR2, POU3F1, PLEKHA7, PCDH17, FAM169A, CPXM1, DHRS3, ZNF503, CTXN3, KIRREL2, PCP4L1, ERF, GALNT16, PPFIBP2, ZNF488, PHGDH, PODN, OST4, RREB1, IGF1, A2M, PRDM5, ITGA6, FN1, DSG2, OPRK1, ST8SIA4, LRP8, GYPC, MN1, LIPG, FANCD2, PRADC1, NRIP3, CDK2, TWSG1, PTPMT1, OCIAD2, BLTP1, ZNF385B, CHRM2, NPIPB6, RAB32, COL13A1, FIBIN, SFXN5, GPC4, SLC8A2, TMEM109, TES, HJURP, BRINP3, P4HA2, SIGIRR, CAVIN1, TMEM266, ONECUT2, JPH2, TRIP6, DLGAP5, TTN, NEB, MROH8, ABCC4, PTPN3, TRHDE, NENF, BRCA1, TNMD, ADAM15, COL25A1, NKX6-1, KCNT1, GREB1L, FJX1, PTK7, KALRN, IRAG1, VWC2L, TLE2, DDX25, ACTN1, DSP, STARD13, GPR12, CDCA7, LAMP1, SLC6A15, KCNJ6, ZFP36L1, FGFR2, SERINC5, PM20D2, TEAD2, RPP25, SCUBE3, IL4R, TPM4, TMEM132C, PLEKHG4B, HDLBP, ITGB1, GABRA4, RNF152, AEBP1, AZIN2, GPRC5C, XPR1, CLEC18B, ACKR3, ME3, CALD1, TNFRSF12A, ZNF185, OSR1, REV3L, CD44, NCAM2, FOSL2, CNN3, NRARP, PTTG1, S100A10, GUCY1A1, RET, SIX2, IL10RB, RORB, GABRQ, EPHB4, STAT1, IFNGR2, GRIK3, OMG, TNPO1, CDH23, CCDC3, EFEMP2, GRIK1, KITLG, PCDHB5, FAM241B, P4HB, CNTN2, NFE2L2, NTN3, ANKRD44, TAOK1, MATN3, BRINP2, PIF1, JOSD2, ZC3HAV1, PRICKLE1, CDT1, SULT1C4, TRIM9, PROKR1, AHI1, SHCBP1, PLP2, PADI2, SLC66A3, SAMD4A, BRMS1L, RBMS3, SLC16A8, FOXC2, ISLR2, ZNF671, ERVW-1, REST, BIRC5, PDE1C, NDRG1, HTRA1, MAB21L1, CRB2, BUB1, TSPAN9, NEMP1, ZNF443, ACBD7, IQGAP3, LAMB1, NPAS4, SYNE3, IKZF1, RGS11, PPM1H, TCF4, CFLAR, COL19A1, SLC43A3, VWA5B2, TICRR, FIGN, ITPR1, MCMDC2, CABYR, ST6GALNAC5, DLG1, CAP2, ADA2, WNT5B, RNPC3, FRMPD4, C11orf96, TRIM25, POLE2, CELSR1, NEK11, LCAT, DUSP2, C1orf226, ALPL, CPT1A, NKX6-2, FNDC1, KIAA1958, MARVELD1, ESRRB, UBE2QL1, CALB1, CHEK1, NALF1, SWAP70, LRATD2, BRIP1, PPP2R5A, TCF12, SLC4A4, EPHA6, SP9, TIMP1, CSGALNACT1, H2BC5, MAFF, PLAAT3, PKN3, LAPTM4A, ATP8B1, DTNA, POTEE, PRRG3, SDCBP, EFNB1, E2F5, C15orf61, CNNM1, ETV1, QKI, MEIS2, NXN, PLEKHH2, LRRTM3, MYL12A, MRPS28, ETV4, SLC35F3, ADGRA1, MDK, SST, IGFBP3, NCOR2, ABTB3, SYN2, LDB2, RHOA, GDF7, HENMT1, PRKAR1A, CBFB, CD81, HADHB, GVQW3, DNMBP, CALU, SHFL, GTSE1, LDLRAD4, TMEM123, TECTB, GPR137B, KLF2, POFUT1, SYNPO2, SIPA1L1, TCERG1L, SCOC, DAAM2, NEK6, PRKG2, PCLO, EIF4E3, SPTB, NCKAP5, SFRP1, SERPINB1, NXPH2, SLC8B1, NAV2, NIBAN2, DRC8, ZNF385A, CNTNAP4, CHRNB4, MSI2, EPCAM, ZFR2, FBLN5, RFX4, LGALSL, RNASEH2A, SATB2, E2F7, HOXB3, PRMT2IP, LOC112268458, RHBDF1, RASGRP2, CPNE2, ACTG2, VCL, GALNT14, LGI2, RADIL, NEK7, MAFB, TMEM178A, N4BP2, ENTPD3, ZNF703, NOTCH3, FXYD1, LRRC73, NR4A3, PCSK9, ENTREP1, RFPL2, PALMD, EMP3, ELN, DNASE2, ECE1, S1PR3, KANTR, ITM2C, DYRK4, MKI67, GFRA2, ABTB1, HBEGF, CPS1, HSDL2, DOCK6, PLXNA4, AIDA, ANXA5, MOB3B, ABCC8, SERP2, IFITM3, PXN, SLC4A5, CENPN, CEP170, COL18A1, KCND2, STON1, SLC4A2, JAG1, MAML2, MICAL2, KIF11, ZBED8, COL2A1, FOXP4, NTM, ADAM8, CHRD, PDGFC, CCDC85A, TMCC2, KCNC2, FGD5, WNK4, ATP1B2, AIFM2, IKBIP, ITGB5, ANKFN1, NOG, PCDHGC5, AMDHD2, PCP4, PON2, BMI1, IGFBP2, EXT1, RFXANK, ZNF226, SYNGR2, C22orf42, CACNG3, PTGFRN, WFS1, RGL1, PRDM16, SLC1A6, FAIM, FLNC, DCLK3, LOXL1, VEGFA, FRMD6, MEIS1, TRIM47, GSTM4, SERF2, CDH7, TLE1, FAT3, TRMT2B, EIF5A2, EML3, BTG3, PLEKHG3, RHPN2, RAB26, SASH1, NEUROD6, PIK3CD, NFKB2, FKBP9, CPPED1, HELZ2, FNIP2, THSD4, SOCS2, SKIL, CACNA2D1, N4BP3, ST8SIA5, CCNA2, TMEM74, BAMBI, ABCC9, NDNF, CES4A, PRKCD, PTX3, AK4, TCEAL7, RBP1, EPHA2, TMEM64, NPC2, COL5A2, MLLT3, RIN3, SFRP2, HAPLN2, CACNG2, TLE3, FZD9, PCDHA3, LRRC17, LRIG3, CALHM5, THBD, SMIM32, PIEZO1, GABRB2, UNC13C, NCAPD2, ADAM19, FAM114A1, MAPKAPK3, SATB1, MYCBP2, TMBIM1, PYROXD2, CFAP44, TSHZ3, PACSIN3, MAOB, PGGHG, MICALL2, CLIC4, SEPTIN9, IL17RC, TRH, PREX1, SETMAR, OLFM3, PRPS2, NHSL1, MAF, PLPP5, DCBLD1, FCGRT, ITGB4, ACAA2, FZD7, NBPF19, VAMP1, PSAT1, SOX14, SYNC, PRDM12, SMARCA2, ETV5, GLA, COL6A2, RUNX1, PCDHB4, CDH6, SGCD, ZNF385D, HS6ST3, NIPSNAP3A, TRIM5, DNMT3B, CSRNP1, BCAS4, FADS3, AKT1S1, GPR83, CXCL14, CACNA2D3, KCNA3, ELMOD1, C3orf18, CCNJL, LPL, XRCC3, KIF2C, CCN1, TFAP2C, SDC4, SPMIP4, TMEM97, RRP8, RIN1, IGSF21, AAMDC, STAMBPL1, DENND2B, RIPK2, NECTIN2, TMEM131L, SLCO3A1, GABRB1, BCL2L12, RCN3, CREB3L1, TGFBI, ACSS2, RHOJ, ROR1, LEF1, PIPOX, FLNA, GABBR2, PNOC, CSRP2, RBM38, NOVA1, PAK6, GADD45A, ANXA11, WASF2, GSTP1, SYTL2, HMCN1, NFIX, MATN2, NAGA, SCD, CHN2, TMED3, MXRA5, LAMA2, TET2, VASP, CTDSP2, CHAF1A, SLC29A1, RRM2, CCDC102A, HAUS8, CDH10, PHF24, LAMC1, BMP1, TPX2, SOX9, GFRA1, THBS1, TGIF2, SHANK1, HOXA2, TAGLN2, CAPN2, MVP, RASGRF1, CACNA1A, KCTD12, POGLUT3, TUBA1B, TMEM119, PCDH10, GDF6, PTPRE, RCAN3, INF2, CDH9, PITX2, CCND2, ZNF880, CLGN, XKR8, ROBO3, CHPF, PXDN, INHBA, LGALS1, SESTD1, MOCS1, PCSK6, SLA, ZNF229, BEX5, COL4A2, NT5E, TMC6, NACC2, CSF1, NEXMIF, PAPSS2, LRRC32, L3HYPDH, ERBB4, PARVA, BUB1B, FAM184A, MYL6, IQGAP2, SLC12A4, CXCL12, TCEAL2, KCNA5, IRX6, PRAG1, KIF7, HEY1, TPD52L1, EPB41L4A, GAS2L3, PLAG1, AHRR, SOX4, JUNB, FASTKD1, ZNF891, OPCML, BACE2, CLVS2, CIB1, PLIN3, METTL15, APOL4, BCHE, ZNF154, AMY2B, S100B, LIMS1, ADCY8, TRAF5, SERTM1, SLC32A1, KIF21A, JHY, CA8, CENPU, S1PR1, CLEC2L, CECR2, TTYH2, AGTRAP, SYNPR, ARHGAP10, GLO1, MELTF, ARL9, KIAA1671, MXD3, LHX4, ANKRD36C, PRRX1, TMEM45A, MCAM, RGS20, DACH2, SPATA31H1, ZNF397, PERP, CAP1, P3H1, RFX2, NALCN, FKBP10, PLCXD3, RAD54L, LTBP2, FOXC1, AQP4, ONECUT1, MAP2K6, VSX2, FOXD1, NRG1, RNASET2, TMTC1, TMEM51, EGF, GALK1, AGPAT2, CHRNA3, SHISA2, ZNF800, TK1, SPC24, KLF8, PDIA5, RDH10, FAM111A, MFAP3L, TEP1, FUOM, FREM1, WDR62, DTL, MID1, CHST7, OLFML3, SKOR1, NPTX1, PCDHB11, CALR, DACT2, VWC2, LPAR1, KIF1C, LNX2, KIF26A, HFM1, HELB, HS3ST2, ZFP36L2, RAD51, PXYLP1, WSCD2, TXNIP, RAB13, PBK, LIF, LOXL2, DRGX, FGD3, ADGRA2, POGLUT2, FBXO5, BMP8A, SHC1, MPP1, ECT2, EFS, SORT1, CHRNA5, EYA2, GDPD2, PPARD, METRN, MDGA1, SAMD5, ABLIM3, IRF1, PDLIM1, CARD10, TUBB6, KDM7A, CASP6, QPCT, GPR45, LRGUK, RECK, ROMO1, VSTM4, COL8A1, H2BC21, PDLIM2, PFAS, CORO2A, PIEZO2, CDC45, GAD2, BOC, GAS7, PRC1, TLN1, VWA1, ST8SIA2, IFT25, SNCG, LMO2, CNGB1, C1QTNF6, SEPTIN11, TMEM255A, LHFPL2, SSC5D, PLEKHA8, SLC16A3, CBLN1, DUSP6, EHD2, PPARA, WNT5A, APOL2, RTKN2, ADAMTS12, XYLT2, SVEP1, UBASH3B, SSTR2, KIF20A, WEE1, MGAT4A, HPCAL1, KCNA4, STAT3, ID1, MAGI1, P3H2, FZD5, SFRP4, MAP10, C1orf216, ENOSF1, BICC1, CRACR2B, NPAS1, NRN1, MPV17L2, ANKRD36, TMEM191B, MCM2, GREB1, TP53, ATOH8, C12orf75, KRT222, VIPR2, ARSJ, LRBA, SLC20A2, OSBPL3, RBFOX3, LCORL, ASIC2, KCNJ11, FSTL1, PPP1R14C, KANK2, SHD, RTL5, CEBPD, AXL, ACTA2, ANXA4, HEATR5A, GFPT2, GRN, SMO, LAMA5, LIMA1, SLC6A17, PRDX4, EHD4, NKD1, ATP1B1, GAB1, ADGRB1, GM2A, NME4, TANC1, PKMYT1, RELN, VXN, MAP3K5, SPON2, EFNA1, ERV3-1, LBX1, TYMS, C20orf96, ZNF135, CERK, CPLX2, SEZ6L, SCN3A, DOCK5, POU3F3, KLF16, BTG1, CLEC11A, BAG3, GSN, NR4A2, LMNA, PLOD2, FUCA2, POSTN, PCBP3, LMTK1, PDE1A, CFAP91, SIAH3, RGS16, CENPW, TMEM165, FSIP2, PTPRT, SORL1, PDIA4, PTN, NTN4, SP8, PREX2, CSMD2, MCM5, SNX33, POC1A, SHROOM1, NID1, SLC4A7, CD59, PLSCR1, UNC5D, CEP135, MDGA2, FBLN1, RPL22L1, SPTSSB, CACNA1I, GABRA2, NEUROG1, PRDX6, RASGEF1B, LRP4, DCC, MPPED1, MDFIC, LIFR, LGALS8, TGIF1, TENM2, IFI44L, MAGT1, CTDSP1, PRR5, ADGRG6, XRCC2, KIF4A, THBS2, SYPL1, CCDC39, TMEM63A, CNTN5, COX6B2, TFPI, TNS1, SUGCT, BAG2, LPP, GOLGA7B, NKAIN3, MAN1A1, PDLIM5, DERA, PCDHGB4, SLC2A10, CAPG, YES1, PRDM13, MST1, GPR26, NPR3, FGF13, CKAP4, MYBL2, HAUS4, STK17B, MSRB3, PDZD2, EPB41L2, FOXP1, BEND4, PLXDC1, GALNT18, TARBP1, LEPROT, SCAMP2, CCN2, HIC1, CAV1, PKIB, BAK1, ITGA9, F2RL1, PROM1, CTNNA2, EDIL3, PABPC1L, SMC4, ZCCHC18, KLHL29, TM4SF1, LIPA, PTPRN2, DCTD, EMP2, ANOS1, EEPD1, NDST3, SORCS2, AASS, COL4A1, CYP4V2, PDGFRB, OSBPL1A, TRPM8, CFI, NABP1, TTC38, RPH3A, BNC2, DNAH1, RGS5, AKR1C3, DAB2, CREB5, TACR3, NANS, BCAN, ADCY1, FAM217B, VPS39, PIMREG, IPCEF1, EVA1B, GSG1L, LFNG, C1QL1, S100A16, TRMT1L, TDRD7, REEP6, BAX, RPRM, ANGPTL4, INAVA, PNPLA7, SHOX2, BMPR1B, CHST14, RAB9A, PFN1, MAB21L2, ZNF441, LRP10, B2M, SHB, CMTM3, EZR, RAB3B, INPPL1, IFFO2, STXBP5L, PACSIN1, THY1, CBLN2, UACA, HS3ST4, SLC15A2, PXDC1, PDIA6, SLC9A5, SLC25A20, CYP26A1, PLCB4, RAB3IL1, OSMR, CDC42EP2, KCNAB1, SLC24A4, GLRA1, MYRF, FGF1, WFDC1, MYO15B, PDE3A, NUDT4, GNG12, TENM3, NLRX1, SLITRK3, TNS3, SLC6A5, DTX3L, AMMECR1, SNAI2, KDELR3, CDH8, MAP3K8, SIK2, TMEM117, SLC7A14, RPS27, FLNB, IQGAP1, GPR63, AKNAD1, CD200, CENPH, VWCE, REXO2, ITGA1, HIF3A, LANCL3, TMEM200A, TRANK1, MAN2A1, C1QTNF2, CXXC4, HECW2, DCN, ELMOD2, ELK3, PITPNM2, CAT, PAWR, RUBCNL, NEK3, ADK, OXTR, SPIN4, GAS6, NPTX2, TPSG1, NKX1-2, PLOD1, EGR1, EDA2R, RASSF4, KIF17, PLCD1, KIRREL1, CDC6, SPATA6, TWIST1, TPM2, RAB34, SCARA3, SYT6, POU4F1, MMP2, ABHD4, CD82, CLU, GALNT13, WSCD1, SLC24A2, PLCE1, ACOT2, TMEM163, DIMT1, RND3, ANK3, SOAT1, CST3, RGMA, TSKU, DBI, NUSAP1, RAB3C, FOXM1, MAP3K14, PCCA, TSPAN5, LRP2, LGI4, RFTN1, KIF23, NPM3, GPX7, CSMD3, PRICKLE4, SYCE2, VAMP3, STOX1, LGR5, TMCC3, PDE1B, HDAC1, PHF19, TSPO, IL17RA, ARFGEF3, BEAN1, WWC1, PMEPA1, VCAM1, CFAP61, ROBO2, PCDHGA10, CBS, EPHB6, UBN2, ZNF469, RAB29, CYP1B1, GPR176, INSYN2B, FNDC3B, GNG11, TEAD3, NBPF10, FAM167A, RAB30, ZNF471, PDE8A, MGLL, IL6ST, GPRIN3, DKK1, RASSF3, COL1A2, PAPPA, ZPLD1, RNF112, COMTD1, RGS6, MAP2, TGFBR2, MOB3C, EBPL, IFNAR2, IFI44, SOWAHA, CCDC177, RERG, BDH2, GJA1, SLC1A5, CD37, CMTM6, FZD1, PCDH12, E2F1, RAB27B, TP53I13, PLCD3, EPHA5, RGS19, AHNAK, CDCA7L, LIX1, MAN2B2, IRAK1, CNTNAP3, PLCB3, ZBTB7B, PBX3, PRSS12, TNFRSF1A, NIPAL2, PLAUR, LMOD1, VAX2, COL16A1, SACK1D, OSTC, HEXB, NPPA, POPDC1, TCF7L2, SPAG5, ZBTB20, ZNF837, KDELR2, ZFHX3, GLI3, PKDCC, CAMK2N1, ARHGAP18, CACNG5, MYOF, C11orf87, H2BC12, UBE2C, HSPB1, NYAP2, GPR37, F3, HPCA, SLC17A6, FRMPD1, NSDHL, TRIL, SIX5, SLC16A9, P2RY1, CDCA8, PLEKHA6, PCSK5, MAP7, RPS20, HOPX, VMP1, HRK, CENPB, EMC4, NHSL3, HIPK2, WLS, ENG, ANKMY1, CKS2, SLC1A3, FBXW10B, ARHGAP20, LRP1B, MSN, KCNH7, ETS1, SLCO4A1, RNF180, HS3ST3B1, KIT, ZSCAN16, FRMD5, ASTN2, PAX3, ACOT9, FZD10, CRISPLD1, ELF1, TMEM200C, BLVRB, SH3GL2, SLC49A3, HEBP2, ANKRD36B, TMEM132E, GRB14, ZNF585A, MYO1D, ELFN2, PCDH7, ADAM9, COMMD10, HMGA2, NUDT1, CHL1, SOX1, MCM3, SYNE2, RTKN, GABRA5, ZNF697, CP, C4orf50, LRRC42, SBSPON, PYGL, MFAP5, HOXA3, NAV3, OLFML2A, SALL1, KRT17, TNIP2, C1orf162, BDNF, CRABP2, GNG5, NDUFAF4, MEGF6, AFMID, VRK1, CSRNP3, AIF1L, SV2C, MELK, THNSL2, NPR2, ANKLE1, CEP55, DHCR7, LRP2BP, COL3A1, PTK6, ZFP3, TNFRSF19, SELENOM, LHX9, NPNT, MCM10, EOGT, CRYAB, ST18, IGFBP4, MAD2L1, TMEM98, TFAP2B, ECI2, MDFI, GLIPR1, ZCCHC24, ELAVL2, UNC79, TNFAIP2, TGM2, RCN1, IRF3, MAP7D2, STAT6, SERPINB6, CDC20, FAM89A, WFDC2, GLMP, GINS4, NUCB1, PARP9, MAP3K6, CDH22, C3orf80, ATF3, SEPTIN10, ZIC1, MAGEH1, CPXM2, CD109, AMIGO2, MAL2, FBXO2, GLIS1, CTSA, FSCN2, NOTCH1, ALPK2, CNN2, ANP32B, IRX4, C1orf198, PDE4D, NFKBIZ, LAGE3, SERPINH1, FOXJ1, PTTG1IP, NPAS2, CHAF1B, CHD9, PDGFRA, RACGAP1, CDKN2B, LRR1, BMP2, DZIP1L, SCD5, ALDH1B1, CRTAP, GPD2, TNR, HMG20B, PBX1, SAMD11, SERPING1, PAG1, VAV3, EMILIN2, WDHD1, SV2B, STXBP6, MYO1E, POU3F2, HCRTR2, BMF, IGSF9B, ELOVL1, LPCAT2, MTMR11, CD248, CSMD1, TBC1D1, LATS2, CNTN3, PLTP, NIM1K, ITGB3, CDK4, ACSBG1, FRMD3, SUCLG2, VPS37C, SYT3, ADAMTS16, MACIR, RPA1, HSPB8, DHCR24, GRM1, PLPP7, GABRB3, APCDD1L, PTPN4, SLC40A1, CRISPLD2, CREB3L2, RSPH9, NRG2, GABRG1, RBPMS, HSPG2, LEMD1, PCDH11Y, POLE, HIP1R, CAPN5, SC5D, TSPAN18, EVA1A, TMEM185B, CACNA1G, AURKA, LIMS2, NFIA, FYCO1, GLIPR2, SCML4, SMTN, NHERF1, WNT4, DRAM1, ANXA1, TAC1, CAV2, VGLL3, KNL1, TNFRSF10D, IAH1, HES1, ASTE1, FLRT3, GNG7, BGN, SDF2L1, CENPI, ALG8, MAFA, FANCI, WIPF1, PLK1, PPP1R9A, LGALS3BP, NEUROD2, PPL, CILP, FBN3, CDH11, ADAMTS6, SLC12A5, CHST3, PDE8B, CALN1, CPNE4, HHIP, SLC30A3, SMOC2, LRIG1, B4GALNT3, BTN3A2, SNX7, ZNF426, REL, TMEM100, COMT, PARP14, RHOV, PLPPR5, PLS3, NUDT19, SPINT2, CD83, DPPA4, TAC3, STT3A, CENPK, GPRASP1, ZNF334, NWD2, MED12L, ZFP28, RPRML, PALD1, SMTNL1, QPRT, FAM163B, CDYL2, DIPK1C, ADAMTS14, PDPN, PFKP, ATL3, ARID4A, SREBF1, ATP13A4, SLC6A16, CEBPZOS, RSU1, ADAMTS15, EDNRA, SYNJ2, KCNA2, FHL1, EFCC1, ITGA5, ADAM12, FBN2, FRMD8, POU4F2, MCM8, TACR1, DYSF, KCNG1, TBC1D31, CASQ2, NECTIN3, B4GALT1, TMEM121, GUCY1A2, BRINP1, CHRDL1, ADM, SLC39A1, CABP1, LAMB2, TRAF1, PCDHB12, CCDC188, VSTM2B, PPP1R1A, ZNF333, FHDC1, JCAD, CDH18, PHLDB2, GRM4, CADPS2, PCGF5, LDAF1, TMEM196, PRMT8, RBFOX1, GOPC, WNT7B, CEMIP, FILIP1L, OSTF1, FHL2, ANLN, MATK, SULF1, H2AC6, MAP3K20, TFAP2A, TRIM66, FUT9, AJUBA, SSPN, PRR13, LCOR, GYG1, FXYD7, ADD3, NRIP1, CYBRD1, RPS6, HSD17B11, FOXB1, GAS2L1, DGKH, PAX2, TRPC4, PTPRU, ERBB2, PHOSPHO2, TRIM14, NID2, POU6F2, C3orf70, LUM, SSR3, PMP22, TGFB1, C1orf115, ASIC4, CERS6, LMX1B, PCLAF, OPRM1, LDLR, ANXA2, STC1, MYO7A, DNAJC22, HEG1, GADD45B, TMED9, ENO1, NES, GPC3, ALYREF, CNR1, ABHD3, NDST4, USP9Y, TMSB15A, NFS1, B3GAT2, GLCCI1, CDCA4, RBMS1, PNCK, CELF4, TRMT9B, JDP2, AHR, OBSCN, KIF24, UST, OLFML2B, TRIM21, PROKR2, IL13RA1, ITPKB, TJP2, ST6GAL2, TRIM4, PRSS35, FAM43B, SEPTIN2, PPFIBP1, MANBA, CDC42EP1, TRNP1, ZC3HAV1L, LMO7, BRPF3, CAMK1D, TSC22D4, ZNF367, PALLD, HMGB2, TGFB3, CLN6, RHBDD1, ADAMTS1, ACVR2B, ITGAV, MAP1LC3A, PAX6, TLX3, NQO1, POU2F2, EGFR, UHRF1, SORBS3, COL6A3, TRAM1, LURAP1L, RIMS2, LAMP5, CTTNBP2, SNAP23, EPDR1, MOXD1, PCDHGC4, RPL41, EBF3, PRKCB, CD164, GLI2, HAUS7, ENOX1, ASPM, MRC2, SPINK5, PTBP1, IFI16, GRM3, LAYN, KIAA1755, BLACAT1, SHROOM3, FOXO1, RHOC, FXYD5, NFIC, SH2D5, NGEF, RGS4, SYN3, ZNF439, DOCK2, IRAK4, PKHD1L1, ATP11A, ADGRV1, AHNAK2, CACNA1E, ECM1, ADAMTS9, GNG8, DBF4B, ZFHX4, KCNJ8, HS3ST3A1, TMED5, PTPRM, FZD2, NFIB, TH, TRIM22, IGFBP5, HEBP1
